Paper: PMC12124723
Gene lists read by software from the paper's tables and supplementary files (Rummagene). Names were converted to human gene symbols, whatever the organism studied; row order is not kept.

Column: v1.xml-Table_4-Genotype
Genes (10): ABCA1, C2, C3, CETP, CFB, CFH, CFI, COL8A1, LIPC, TIMP3
